Paper: PMC7544504
Source: Rummagene, which extracts columns of genes from supplementary tables. Genes are given as human symbols even where the study used another organism, and not in the table's order.

Column: elife-57189-supp11.xlsx-RT-qPCR_primers-Gene
Caption: using QuantiTect SYBR Green RT-PCR Kit (Qiagen, 204243) using the primer pairs detailed in **Supplementary file 11**  List of PCR primers used in RT-qPCR and ChIP-qPCR experiments
Genes (7): GAPDH KIF14 CDC25B CLSPN NR4A1 CCNE1 KLF5

Column: elife-57189-supp1.xlsx-S1_DEGs_BO_vs_OAC-test_id; elife-57189-supp1.xlsx-S1_DEGs_BO_vs_OAC-gene_id; elife-57189-supp1.xlsx-S1_DEGs_BO_vs_OAC-gene
Caption: 905 differentially expressed genes between BO and OAC (±1.5 x; Q-value <0.05; Figure 1B; **Supplementary file 1**)  Differentially expressed genes in OAC.Significantly (±1.5 x; Q-value <0.05) differentially expressed genes between BO (n = 13) and OAC (n = 12) (Maag et al., 2017)
Genes (893): PDGFD COL9A2 CDC6 RBP2 TRIM36 NT5E SORD COL4A6 SULT1E1 MMP28 MKNK2 IFI44 CDC45 KIF15 CSF3R DMKN BPIFB2 TNFRSF6B ACADVL VMP1 PIEZO2 ETV4 GIPC1 VILL CLRN3 SCML1 CES2 CYP3A4 RRAD NAT10 PLK4 WDR75 PRKAB2 EMP1 F2RL3 IGF2 THSD4 ID3 ASB13 BAG2 CTSL COCH COL12A1 UTP14A IFI44L FABP2 CKS2 CYSRT1 PRKACB TMEM154 DDX47 TMPRSS11E RCAN2 KIF23 CLDN11 FAM13A CYBRD1 IL1R2 LTO1 POLA2 SMC2 MIA2 AGT CYP2C18 APOBEC1 GPT ADAMTS12 PLA2G7 FPR1 RORC TSPAN1 MRGBP HBA1 RALA SPINT1 CCDC18 RAB3IP MMP9 PDE5A SOD2 TTC38 MAPK3 ELOVL6 LIPF CRABP1 FAM25A IDI1 RFC3 ABCG2 RNASEH2A SLC28A2 LAPTM5 ABAT OSGIN2 WEE1 KLF4 TPX2 UBE2T TMEM38B TST ADH1B HSD17B2 TLCD2 MINDY1 IL20RA ABCF1 UBD IFITM3 ZNF426 GBP5 NAV2 MUC20 FMNL2 DYNAP ERVMER34-1 DHRS1 DSG1 FAM50A HSD17B11 PDS5B HJURP ALDH3A2 ACAA1 SULT1B1 CPNE7 ADRA2A PPIH VPS26C TYROBP BST2 GDA HELLS REP15 PTK6 IL24 IL36A GPD1L PCSK7 OCIAD2 TMT1A PAFAH2 LRRC66 TM7SF2 LAMC2 IRX5 PDE4B MDC1 LSS MCM10 TRANK1 PLA2G4F MAB21L4 APOC3 MAGEA3 PTGS2 CALML3 MGLL NUP85 POLR2K GPR153 CENPF SMYD5 PELI2 RHOV CMBL TMEM74B CFI ADGRG6 STIP1 SNX10 HOOK2 AQP5 RIPK4 CAPN9 MRPL21 BUB1 PKP1 SSB PRC1 UPP1 SMIM24 TPRG1 RIPK3 GDPD3 FSD1L TCF21 SRGN ENTPD5 SMC3 CLTB NOP56 PKDCC CSPP1 MMP12 MYBL2 KRT10 NFKB2 THY1 MMP3 ACER2 CHST5 NCF2 P2RY1 ITGAX SELL BUB1B SIK1 LGR5 MNDA SPP1 NT5DC3 AURKA YEATS4 PRDX6 PPFIA1 HMGCR SHISAL1 POLR2G CDCA5 NAT2 PROM2 GNA11 SLC46A3 FYB1 ANKRD36 TMEM79 CAD BICDL2 CACHD1 RELT ALOX5 CDKN3 IGSF9 ETHE1 TRIM24 PRR15 SH3YL1 GAK CHIT1 CACNB4 ATOSB HSPA1A DZIP1L CIDEC KLK12 KIF20B TBX3 VNN2 FRMD3 ALDOC KBTBD11 MOGAT3 PEX26 PTTG1 PHLDA3 KCNJ16 RAI14 C1QB GSTA1 CRYL1 ORC3 ZNF365 CXCL1 RASD1 HOPX BUD23 EMSY CNTRL HEYL PHYH MPC1 PGA5 FCGR3B ASS1 RGS2 IPO9 UTP20 EHD3 TM4SF4 FGFBP1 ACSL1 NEDD1 ATP11A ZBTB7C RANBP17 BCO1 TRIM16 PRR11 CRYBG2 NPC1L1 ACTL6A FAM167A C1orf115 MGME1 TLR2 PKP3 ASNS CHP2 IFITM1 MGAT3 NFE2L3 KRT15 LY6E SLC25A23 NR1H4 MSH2 CTNNBIP1 F13A1 CYP4F12 MT1M NEIL2 TMEM150B PFDN4 POLQ DEGS2 PLEK WFS1 ATP2A3 FCGR3A CXCL2 BTNL8 PDZK1IP1 CDC20 PGA3 RUNX1 MELK ACE SPOCK2 CDKN2B MYO1A SPINK1 MLLT10 VIPR1 NOP58 RUBCNL GRAMD4 SULF1 TEP1 TTC22 SYTL5 DNA2 PSMB9 PTPRC LDHD HSD3B7 CXCL3 CCNE1 GALE E2F7 RCN2 LY6D CDCA7L BNIPL GRHL1 TNFAIP3 H2AC14 ANXA10 SPINK4 G0S2 EPHB3 KNTC1 NR2F6 TENT5C PITX1 RCN3 HMGB2 TROAP MAOB SOCS3 CDHR5 B3GNT6 MTHFD1 KIF26B PITPNA SCN7A STRIP2 SLC2A3 BTNL3 LCP2 CDHR2 STK31 MEP1A PLEKHG4 NNMT CHP1 CKMT1A RCN1 TAX1BP3 KIF14 FN1 CHEK1 CHN1 DENND2C ATAD2 TOMM40 NXT1 FUT6 FBN2 ASPM CLDN15 ATP7B AFAP1L2 STC1 TCP11L2 MAP2K2 FCMR FPR2 NHSL1 PLXNA2 CSE1L KNL1 GINS4 AKR7A3 PGGHG NASP ZBTB10 STIL FGD6 VSIG2 HGD GALNT6 LCP1 THBS1 UBA2 RRAGA QSER1 ASXL1 COL15A1 SELENBP1 SMS VRK1 CXCL5 ADAMDEC1 E2F1 RNF11 HECTD3 PAQR8 VPS13B ADH5 CLIC3 DHRS11 NR4A1 PSMC1 EXO1 CCNB2 HOXB13 AGMO UBE2C KIF22 MSI2 TM4SF20 ZNF107 PDCD4 SYNGR1 JCAD ALOX5AP FOXM1 SPINK7 NIPAL1 MARCO CDS1 CCDC68 PLEKHG2 DDX27 SMIM14 IDO1 DSC2 TDP2 GINS1 COL4A1 SLC6A8 FIGNL1 LIMK1 LMNB1 DEFA6 SUCLG2 PGM2L1 DOCK11 MYO7B SERPINH1 SLC26A3 SLIRP KPNA2 GPA33 STOX1 OLFML2B OSMR SLC22A23 ATAD5 MMP25 FAT2 SDR42E1 CKS1B ZFYVE1 C5AR1 TGM2 ASAP1 NUP107 MYO5B NEURL1 XRN2 ZZEF1 CCL20 CEP95 RGS1 PHLPP2 SLC25A1 MCM2 PBX1 IRF6 RANBP1 GDPD2 HMGCS1 NDC80 RETSAT LTV1 PON3 CTHRC1 PHGR1 ADAM12 ABCA1 TMEM54 PPP1R3C ZNF239 CRCT1 ACOT11 TRMT6 DKC1 SCIN CHI3L1 FNDC4 DDX10 SERPINA4 PEPD DEFA5 RPF2 PLAU PNPT1 COL17A1 DPT PCK1 CENPI GABRE NUDCD1 DBF4 SPPL2A GAL3ST1 ADH6 CPAP HTRA1 TCOF1 RAP1GAP TENT5B CCN1 R3HDM1 SACK1E STMN1 CHRNA7 MX2 OVOL1 FAP PTGES C3 INCENP ALDH3B1 SLC35D1 RAB3B KIF18A ADH1C SQLE EIF4E3 POLD4 PMEPA1 ALDOB C14orf132 NEK2 DHCR24 PDCD5 ZER1 DUSP5 CCNF SELENOP TOLLIP IL1B NMUR2 PRRX1 HMMR SPRR3 NUF2 LETM1 H3C6 FRMD6 INPPL1 SLC6A12 SLC4A4 NLRX1 MAGEA12 B3GALT5 NCAPH IFITM2 PLLP APOLD1 SERPINE1 MUCL1 FXYD5 SLC45A3 TGFBI PGRMC2 STEAP2 KRT6C CLSPN BTD NCOA7 ANLN CCN2 MCM3 EPHX2 MYCN APOE CYP4F11 EGFR CBR1 TAGAP SLC39A10 SIRT7 HIGD1A INSIG1 PTPN12 MSR1 ADH4 ZNF367 NUDT12 RBP4 ANP32B LPCAT4 ACY3 PRSS21 GALNT7 CLCN4 SULT1A1 NELFCD F2RL1 ODF2 IFI6 KCNJ15 DYSF CEMIP SLC35A3 STARD3NL TOX IQGAP3 CAPN6 PM20D2 KCNK6 TUBB2A MND1 PSMD3 CRNN PLCD3 SBSN VGLL3 KRT4 PLD1 BAIAP2L2 MYORG PDPN COL4A2 SERPINB13 BRCA1 APOD FCGR2A SLC17A4 RIPOR2 LAMP3 LGALS7 C1orf162 FSTL3 TULP3 ELOVL4 EMB SLC16A9 WDR43 TTLL6 CDC7 CASZ1 RSRC1 EGR1 MTHFD1L TEAD4 TRIO NR3C2 TMC4 HSPA6 SPDEF SNRPC FKBP5 ATP6V1D QSOX2 DPY19L1 SLC29A1 CRISP3 STARD3 TOM1L2 IFI30 RHBDL2 APOB SEMA3B NAT1 LRRC31 KCNK5 NHERF4 NR4A2 SMPD3 SLITRK6 FBLIM1 CKAP2L LMO4 TTLL12 GTPBP4 MCM8 TBC1D31 KIF18B SLC25A34 ASAP3 CAPN8 PADI2 IVL NID2 THEMIS2 SSTR1 FGR CCL22 CHCHD10 GJB6 HMGB3 STEAP1 MASTL CDKN1A DUSP1 FCN1 DNMT3B FHL1 MFAP2 BLM CDK1 SORT1 MELTF RAB27A CAMK2N1 FKBP1B GGT6 ZWINT FAM133B WDR62 CD55 SOWAHC XPOT CARD6 DPP4 DAPL1 MCM4 PRMT1 MSMO1 CLDN23 CEACAM7 CDC25B AKR7A2 MVD KIFC1 SMPDL3A NECTIN4 ZNF280C FCER1G PPP1R14D MYBL1 NEMP1 GPRC5B LNX1 HERC5 ANKRD36B IL2RA UTP18 KIF4A ADIRF FOXRED2 SLC35G1 SLC35C1 RAB3D PLCD1 ICAM1 FBP1 AP1M2 ECT2 SLC7A11 HOXB9 ANK3 VDR YOD1 RENBP MT1F CEP55 GMPS LZTS3 KIF11 RAD51AP1 CIT ADAMTS2 HELB ZNF273 NDOR1 CD163 GDF15 STAT5A CSAG1 SLC25A20 SLC67A1 DQX1 CRACD TRIM40 CEP250 TTC39A RUMY2 DOP1B RAMP1 USH1C EPSTI1 CA13 DYNLRB1 BRCA2 NPDC1 GEM DNAJC22 BDH2 HCK FBXO5 LEFTY1 SNRPF BCAR3 TREM1 FMO5 HYAL1 GTPBP10 EGLN3 RECQL4 MGP BARX2 LTBP2 CHFR CANT1 CGAS GPX3 SKA1 EDEM3 CACFD1 EREG CFTR SPINK5 BRIX1 ZNF680 MALL TAF15 GINS2 SERPINB9 ADRM1 MERTK RBL1 CES3 RNF141 SPIDR AHCYL2 IGF2BP3 CCDC150 TTK FEN1 SCD NRCAM STAP2 PMM1 AGR3 CA1 FANCD2 TEF DNTTIP1 MBOAT2 ITLN1 SDR16C5 RAB27B PAPSS2 ACOX3 KIF2C ZDHHC11 PROM1 SNRPD1
